Source: Rummagene, which extracts columns of genes from supplementary tables. Genes are given as human symbols even where the study used another organism, and not in the table's order.

Genes (22): CDH1, SFRP2, WT1, MLH1, RASSF1, OPCML, CDKN2A, DKK3, UCHL1, WIF1, SPARC, HS3ST2, HIC1, DKK2, HNF1B, RUNX3, TMEFF2, SFRP5, APC, SFRP1, IGF2, PCDH10
Column: ol-06-06-1687.nxml--Control; ol-06-06-1687.nxml--CRC; ol-06-06-1687.nxml--UM_control; ol-06-06-1687.nxml--HM_CRC
Caption: were the five genes with the highest average HM percentages in the test group (**Table IV**)  HM Symbol in the CRC groupAPCCDH1CDKN2ADKK2DKK3HIC1HNF1BHS3ST2IGF2MLH1hsa-mir-342OPCMLPCDH10RASSF1RUNX3SFRP1SFRP2SFRP5SPARCTMEFF2UCHL1WIF1WT1

Paper: PMC3834199
